Paper: PMC12568038
Gene lists read by software from the paper's tables and supplementary files (Rummagene). Names were converted to human gene symbols, whatever the organism studied; row order is not kept.

Column: vetsci-12-00926.nxml-Table_1-Gene
Genes (9): BDNF, GDNF, HGF, HPRT1, IDO1, IL10, PTGES2, RPS19, RPS5
